Paper: PMC12352905
Source: Rummagene, which extracts columns of genes from supplementary tables. Genes are given as human symbols even where the study used another organism, and not in the table's order.

Column: jci-135-180378-s034.xlsx-Figure_4-Unnamed_1; jci-135-180378-s034.xlsx-Figure_4-Figure_4F
Genes (8): CLRN3, FKBP5, HNF1A, HNF4G, MYC, SGK2, TMPRSS2, UGT2B15

Column: jci-135-180378-s034.xlsx-Figure_4-Figure_4G
Genes (8): ASCL1, CLRN3, HNF1A, HNF4G, MYC, NEUROD1, SGK2, UGT2B15

Column: jci-135-180378-s034.xlsx-Figure_S3-Unnamed_5
Genes (10): AKR1C3, ANG, APOH, CLRN3, HNF1A, HNF4G, MUC13, SGK2, TMT1B, UGT2B15
